Source: Rummagene, which extracts columns of genes from supplementary tables. Genes are given as human symbols even where the study used another organism, and not in the table's order.

Genes (28): ACVRL1, ARAF, BAK1, BCL2, BRAF, BRCA2, BRD4, CDK1, COPS5, DIRAS3, ERCC1, FOXM1, FOXO3, GAB2, INPP4B, MSH2, NRAS, PEA15, PECAM1, RAB25, RAD51, RAF1, SCD, SETD2, SMAD3, SNAI1, SRC, TP53
Column: mmc15.txt--gene

Genes (1340): A2M, ABCA6, ABCA8, ABCA9, ABCB1, ABCB4, ABCC9, ABCD2, ABI3BP, ACADL, ACKR1, ACOX2, ACSL6, ACSM5, ACTA2, ACTC1, ADA2, ADAM12, ADAM19, ADAM22, ADAM23, ADAM28, ADAM33, ADAMDEC1, ADAMTS1, ADAMTS10, ADAMTS12, ADAMTS15, ADAMTS16, ADAMTS18, ADAMTS2, ADAMTS3, ADAMTS4, ADAMTS5, ADAMTS8, ADAMTS9, ADAMTSL1, ADAMTSL3, ADCY2, ADCY5, ADCYAP1, ADD2, ADGRA2, ADGRB3, ADGRD1, ADGRE1, ADGRF5, ADGRG2, ADGRL2, ADGRL3, ADGRL4, ADH1B, ADORA1, ADRA2A, AEBP1, AFF2, AFF3, AGTR1, AKAP12, AKAP6, ALDH1A2, ALDH1L1, ALDH1L2, ALPK2, AMIGO2, AMOT, AMPD1, AMPH, ANGPT1, ANGPTL1, ANGPTL2, ANGPTL7, ANK2, ANKRD44, ANKRD45, ANKRD53, ANKS1B, ANO4, ANO5, ANOS1, ANTXR1, ANTXR2, AOC3, AOX1, APBA2, APBB1IP, APCDD1L, APLNR, APOB, APOD, AQP1, AQP9, AR, ARFGEF3, ARHGAP15, ARHGAP20, ARHGAP24, ARHGAP28, ARHGAP29, ARHGAP31, ARHGAP6, ARHGEF25, ARHGEF6, ARK2C, ARMCX1, ARMCX2, ARMH4, ASPA, ASPN, ASTN1, ASXL3, ATP10A, ATP1A2, ATP1B2, ATP8A2, ATP8B2, ATP8B4, ATRNL1, AVPR1A, AXIN2, AXL, BAALC, BACH2, BANK1, BCAT1, BCHE, BEND6, BEX1, BGN, BHLHE22, BHMT2, BICC1, BLK, BMP3, BMPER, BMX, BNC2, BOC, BRSK1, BST1, BTBD19, BTK, BTLA, C14orf132, C16orf89, C1QTNF3, C1QTNF7, C1R, C1S, C3, C4A, C6, C7, C8orf34, C8orf48, CACNA1C, CACNA1H, CACNA2D1, CACNB4, CADM1, CADM3, CADPS2, CALCRL, CALD1, CALHM5, CAPN6, CASQ2, CASS4, CAVIN2, CCBE1, CCDC141, CCDC170, CCDC69, CCDC8, CCDC80, CCDC85A, CCDC89, CCL14, CCL19, CCL2, CCL21, CCN1, CCN2, CCN4, CCN5, CCNT1, CCR2, CCR4, CCR5, CD163, CD1C, CD1E, CD200, CD200R1, CD22, CD248, CD27, CD274, CD28, CD300LG, CD36, CD3G, CD48, CD5, CD69, CD79A, CD79B, CD84, CD93, CD96, CDH11, CDH2, CDH5, CDH6, CDK14, CDKL5, CDO1, CECR2, CELF2, CEP126, CES1, CFAP91, CFH, CFI, CFTR, CGNL1, CH25H, CHGB, CHI3L1, CHI3L2, CHL1, CHN1, CHODL, CHRD, CHRDL1, CHRDL2, CHRNA1, CHSY3, CILP, CKMT2, CLDN10, CLDN11, CLEC10A, CLEC1A, CLGN, CLIC5, CLIC6, CLMP, CLSTN2, CLU, CMKLR1, CMYA5, CNN1, CNR1, CNRIP1, CNTN1, CNTN3, CNTN4, CNTNAP1, COL10A1, COL11A1, COL12A1, COL14A1, COL15A1, COL19A1, COL1A1, COL1A2, COL21A1, COL22A1, COL24A1, COL3A1, COL4A2, COL4A3, COL4A4, COL5A1, COL5A2, COL6A1, COL6A2, COL6A3, COL6A6, COL8A1, COL8A2, COLEC12, COLGALT2, COMP, CORIN, CORO2B, COX7A1, CP, CPA3, CPE, CPEB1, CPED1, CPQ, CPVL, CPXM1, CPXM2, CPZ, CR1, CR2, CREBRF, CRISPLD1, CRISPLD2, CRTAC1, CRYAB, CSDC2, CSF1R, CSF2RA, CSF2RB, CSMD2, CSRNP3, CST1, CTSG, CTSK, CTTNBP2, CX3CR1, CXCL11, CXCL12, CXCL13, CXCL9, CXCR4, CYBB, CYBRD1, CYP11A1, CYP1B1, CYP7B1, CYSLTR1, CYSLTR2, CYTL1, CYYR1, DAAM2, DACT1, DACT3, DCDC2, DCHS2, DCLK1, DCLK2, DCN, DDI2, DDIT4L, DDO, DDR2, DES, DIO2, DIPK2B, DIRAS3, DIXDC1, DKK2, DKK3, DLC1, DLG2, DMD, DMGDH, DNAJC12, DNALI1, DOCK10, DOCK11, DOCK2, DOK5, DOK6, DPP4, DPT, DPYD, DPYSL3, DRC11, DSEL, DTNA, DUSP26, DYNC1I1, DZIP1, EBF1, EBF3, ECM2, ECRG4, EDA2R, EDIL3, EDNRA, EDNRB, EFEMP1, EFEMP2, EFHC2, EFHD1, EFNB3, EGF, EGR2, ELAPOR2, ELMO1, ELN, ELOVL2, EMCN, EMILIN1, EML1, ENOX1, ENPEP, ENPP2, ENPP5, ENPP6, EOMES, EPDR1, EPHA3, EPHA7, EPHB1, EPYC, ERBB4, ERICH3, ESR1, ESRRG, EVC, EVC2, EVI2A, EVI2B, EXTL1, EYA1, EYA4, F10, F13A1, F2R, F2RL2, F5, FABP4, FAM107A, FAM110B, FAM13C, FAM171B, FAM184A, FAM20A, FAP, FAT3, FAT4, FAXDC2, FBLN1, FBLN2, FBLN5, FBLN7, FBN1, FBN2, FBXL7, FCER1A, FCGR1A, FCGR2B, FCGR2C, FCGR3A, FCN1, FCRL3, FCRL5, FERMT2, FGD5, FGF1, FGF13, FGF14, FGF2, FGF7, FGFR1, FGL2, FHL1, FHL5, FIBIN, FIGN, FILIP1, FILIP1L, FLI1, FLNC, FLRT2, FLRT3, FLT3, FMN1, FMO1, FMO2, FMO3, FMOD, FN1, FNDC1, FOLR2, FOXP2, FPR1, FPR3, FREM1, FREM2, FRMD3, FRRS1, FRY, FRZB, FST, FSTL1, FXYD1, FZD4, GALNT13, GALNT15, GALNT16, GALNT17, GALNT5, GAP43, GAPT, GAS1, GAS7, GASK1A, GASK1B, GATM, GBP5, GCNT4, GDF10, GEM, GFPT2, GFRA1, GFRA2, GFRA3, GGTA1, GHR, GIMAP4, GIMAP6, GIMAP7, GIMAP8, GJA1, GJA5, GJD3, GLI1, GLI2, GLI3, GLIS2, GLIS3, GLRB, GLT8D2, GNA14, GNAL, GNG11, GOLIM4, GPC6, GPIHBP1, GPM6A, GPM6B, GPR173, GPR174, GPR176, GPR183, GPR34, GPR88, GPRASP1, GPRIN3, GPX3, GPX8, GRAP2, GREB1, GREM1, GREM2, GRIA3, GRIN2A, GSTM5, GTF2A1, GUCY1A1, GUCY1A2, GUCY1B1, GULP1, GXYLT2, GYPC, GYPE, GZMK, HACD4, HAND2, HAS2, HCAR1, HDC, HDX, HECW1, HEPH, HEYL, HGF, HHIP, HHIPL1, HIF3A, HIPK3, HLF, HMCN1, HOGA1, HP, HPCAL4, HRH2, HS3ST2, HS3ST3A1, HS3ST3B1, HS6ST3, HSD11B1, HSD17B6, HSPB2, HSPB6, HSPB7, HSPB8, HTR2A, HTR2B, HTRA3, HUNK, HVCN1, HYDIN, ID4, IGDCC4, IGF1, IGF2, IGFBP5, IGSF10, IKZF1, IKZF3, IL10RA, IL1R1, IL33, IL6ST, IL7R, ILDR2, INHBA, INMT, IPCEF1, IQGAP2, IQSEC3, IRAG1, IRAG2, IRAK3, ISLR, ISM1, ITGA1, ITGA11, ITGA4, ITGA8, ITGA9, ITGB3, ITGBL1, ITIH3, ITIH5, ITK, ITM2A, ITPR1, JAKMIP1, JAM2, JAM3, JAML, JCAD, JCHAIN, JHY, JPH2, JPH4, KANK4, KCNA3, KCND2, KCND3, KCNE4, KCNH2, KCNJ5, KCNJ8, KCNK2, KCNK3, KCNMA1, KCNMB1, KCNN3, KCNQ5, KCNT2, KCTD12, KDR, KIAA0408, KIAA1755, KIF1A, KIF5A, KIF5C, KIRREL1, KIT, KL, KLF12, KLF9, KLHL14, KLHL4, KLHL6, L3MBTL4, LAMA2, LAMA4, LAMP5, LAX1, LCN10, LDB2, LDLRAD4, LEFTY2, LEPR, LEPROT, LGI2, LHFPL6, LIFR, LILRA1, LILRA4, LILRB1, LIMCH1, LIN7A, LMO3, LMOD1, LONRF2, LOX, LOXL1, LOXL3, LOXL4, LPAR1, LPAR4, LPL, LRCH2, LRFN5, LRP2, LRRC15, LRRC17, LRRC2, LRRC32, LRRC4C, LRRC55, LRRK2, LRRN1, LRRN2, LRRN3, LRRN4CL, LSAMP, LTBP2, LTF, LUM, LYVE1, LZTS1, MAB21L2, MACF1, MAGED4B, MAMDC2, MAML2, MAN1A1, MAN1C1, MAN2A1, MAOB, MAP1A, MAP1B, MAP1LC3C, MAP6, MAP9, MAPK10, MASP1, MATN3, MBNL3, MEDAG, MEF2C, MEOX2, METTL24, MFAP4, MFAP5, MFRP, MGARP, MGP, MICU3, MITF, MKX, MMP16, MMP2, MMRN1, MNDA, MOXD1, MPDZ, MPEG1, MPPED2, MRAS, MRC1, MRC2, MRGPRF, MS4A1, MS4A2, MSC, MSR1, MSRB3, MTCL3, MXRA5, MXRA8, MYCT1, MYEF2, MYH11, MYL9, MYLK, MYOCD, MYOZ3, MYRIP, NAALAD2, NAP1L2, NAP1L3, NAV3, NBEA, NCAM1, NCAM2, NCKAP1L, NCMAP, NCOA2, NDN, NDNF, NECAB1, NECTIN3, NEFM, NEGR1, NELL2, NEXMIF, NEXN, NFATC2, NGFR, NHSL2, NIBAN1, NID1, NID2, NIPAL2, NKAPL, NLGN1, NLGN4X, NNMT, NOVA1, NOX4, NPR1, NPR2, NPR3, NPTX1, NPTXR, NPY1R, NR2F1, NR4A3, NRK, NRP2, NRXN1, NRXN3, NTN4, NTNG1, NTRK3, NUAK1, NUDT10, NXPH3, ODAM, OGN, OLFM1, OLFML1, OLFML2B, OLFML3, OLR1, OMD, OSMR, P2RX1, P2RX7, P2RY10, P2RY12, P2RY13, P2RY14, P3H3, P4HA3, PABPC4L, PABPC5, PAH, PAK3, PALLD, PALM, PALM2AKAP2, PAMR1, PAPPA, PAPPA2, PARD3B, PARM1, PARP15, PBX1, PCDH10, PCDH17, PCDH18, PCDH19, PCDH20, PCDH7, PCDH9, PCDHA11, PCDHA3, PCDHAC2, PCDHB3, PCDHB5, PCDHGA12, PCDHGA2, PCDHGA3, PCDHGA4, PCDHGA6, PCDHGA9, PCDHGB5, PCDHGB6, PCDHGB7, PCOLCE, PCOLCE2, PCP4, PCSK1, PCSK5, PCYT1B, PDE10A, PDE11A, PDE1A, PDE1C, PDE2A, PDE3A, PDE5A, PDE6B, PDE7B, PDE8B, PDGFC, PDGFD, PDGFRA, PDGFRB, PDGFRL, PDK4, PDLIM3, PDZD2, PDZRN3, PDZRN4, PEG10, PEG3, PENK, PGM5, PGR, PHACTR1, PHYHD1, PHYHIPL, PI15, PI16, PID1, PIEZO2, PIK3CG, PIK3R5, PIK3R6, PIP5K1B, PKHD1L1, PKIA, PKNOX2, PLA1A, PLA2G2A, PLA2G2D, PLA2G5, PLA2G7, PLAAT5, PLAC9, PLAGL1, PLCB4, PLCL1, PLCXD3, PLD4, PLEKHH2, PLIN4, PLN, PLP1, PLPP3, PLPPR4, PLSCR4, PLXDC2, PLXNA4, PLXNC1, PMP22, PNMA8A, PNMA8B, PNOC, PODN, POPDC1, POSTN, POU2AF1, POU2F2, PPARGC1A, PPFIA2, PPP1R1A, PPP1R3C, PPP2R2B, PPTC7, PRDM5, PRDM6, PRELP, PREX2, PRG4, PRICKLE1, PRICKLE2, PRKAA2, PRKCB, PRKD1, PRKG1, PRKN, PRLR, PRND, PROX1, PRPH2, PRRX1, PRSS35, PRTG, PRUNE2, PTGDR, PTGDS, PTGER3, PTGFR, PTGIS, PTGS1, PTH1R, PTN, PTPN13, PTPRC, PTPRD, PTPRM, PTX3, PURG, PWWP3B, PXDN, PYGM, PYGO1, RAB39B, RAI2, RANBP3L, RAPGEF6, RARB, RARRES1, RARRES2, RASEF, RASGRF2, RASGRP2, RASL12, RASSF8, RBM24, RBMS3, RBP1, RCAN2, RCSD1, REEP1, RELN, RERG, REST, RET, RFTN2, RGL1, RGN, RGS13, RGS18, RGS22, RGS4, RGS5, RGS7BP, RHOJ, RIC3, RIMS4, RIPOR2, RIPOR3, RNF150, RNF180, RNF217, ROBO1, ROBO2, ROR1, ROR2, RORA, RORB, RPS6KA6, RSPO1, RSPO2, RSPO3, RTL5, RTN1, RUBCNL, RUNX1T1, RYR2, S1PR1, S1PR3, SALL1, SAMD3, SARDH, SBNO1, SBSPON, SCAND3, SCARA3, SCARA5, SCARF2, SCG2, SCN2B, SCN4B, SCN5A, SCN7A, SCN9A, SCRG1, SCUBE2, SDC2, SDK1, SELE, SELENOP, SELL, SELP, SEMA3A, SEMA3D, SEMA3E, SEMA5A, SEMA6D, SERINC5, SERPINA5, SERPINF1, SERPING1, SERTAD4, SESN3, SETBP1, SFMBT2, SFRP1, SFRP2, SFRP4, SFRP5, SGCA, SGCD, SGCE, SGIP1, SGSM1, SH2D1A, SHE, SHISA3, SHISAL1, SIGLEC5, SIGLEC6, SIRPB2, SLC16A12, SLC16A2, SLC16A4, SLC16A7, SLC18A2, SLC1A2, SLC1A3, SLC22A3, SLC24A3, SLC27A6, SLC2A10, SLC34A2, SLC38A11, SLC47A1, SLC4A4, SLC7A2, SLC8A1, SLCO2B1, SLCO4C1, SLFN11, SLIT2, SLIT3, SLITRK4, SLITRK5, SMAD9, SMOC2, SNAP25, SNCAIP, SNED1, SNURF, SOBP, SORBS1, SORBS2, SORCS1, SORCS2, SOSTDC1, SOX10, SOX5, SPARC, SPARCL1, SPATA13, SPATA18, SPATA6, SPOCK1, SPON1, SPSB4, SPTLC3, SRPX, SSC5D, SSPN, SSTR1, SSTR2, ST6GAL2, ST6GALNAC3, ST6GALNAC5, ST8SIA1, STAC, STARD8, STAT4, STEAP4, STK32B, STK33, STON1, STOX2, STUM, SUCNR1, SULF1, SULT1C4, SUSD5, SV2A, SV2B, SVEP1, SYNDIG1, SYNE1, SYNM, SYNPO2, SYPL2, SYT1, SYT11, TACR1, TAFA5, TAGAP, TAGLN, TAOK1, TASL, TBX18, TCEAL2, TCEAL5, TCEAL7, TCF21, TCF4, TCIM, TCL1A, TEK, TENM1, TENM2, TENM4, TESPA1, TFEC, TFPI2, TGFB2, TGFB3, THBS1, THBS2, THBS4, THEMIS, THRB, THSD7A, THSD7B, THY1, TIE1, TIMP2, TIMP3, TLCD4, TLL1, TLR10, TLR3, TLR4, TLR6, TLR7, TLR8, TMEM100, TMEM108, TMEM119, TMEM130, TMEM132C, TMEM150C, TMEM200A, TMEM200C, TMEM204, TMEM255A, TMEM26, TMEM273, TMEM35A, TMEM47, TMEM59L, TMT1A, TMTC1, TNC, TNFAIP6, TNFRSF19, TNFRSF9, TNFSF13B, TNFSF4, TNFSF8, TNN, TNS1, TNXB, TPSAB1, TPSB2, TRAT1, TRHDE, TRIL, TRIM6, TRO, TRPC1, TRPC3, TRPC4, TRPC6, TRPM3, TRPS1, TSHZ2, TSHZ3, TSPAN11, TSPAN18, TSPAN2, TSPYL5, TTLL7, TUB, TUSC3, TWIST2, TXLNB, TYRP1, UBE2QL1, UCHL1, UGT8, UHMK1, UNC5C, USP44, USP51, VASH2, VASN, VAT1L, VCAM1, VCAN, VEPH1, VGLL3, VIPR2, VSIG4, VSTM4, VWF, WASF3, WDFY4, WDR17, WDR72, WFDC2, WIF1, WNK3, WNT2, WT1, WWTR1, XPNPEP2, ZBTB16, ZCCHC24, ZDBF2, ZDHHC15, ZDHHC20, ZEB1, ZEB2, ZFHX4, ZFPM2, ZKSCAN8, ZNF154, ZNF208, ZNF229, ZNF334, ZNF354C, ZNF366, ZNF385B, ZNF385D, ZNF423, ZNF469, ZNF486, ZNF521, ZNF626, ZNF660, ZNF662, ZNF667, ZNF704, ZNF804A, ZNF813, ZNF829, ZNF831, ZNF835, ZNF844, ZSCAN23
Column: mmc17.csv--Gene

Paper: PMC11334676
